Paper: PMC11100356
Source: Rummagene, which extracts columns of genes from supplementary tables. Genes are given as human symbols even where the study used another organism, and not in the table's order.

Column: dsae014_suppl_supplementary_figures_s1-s9_tables_s1-s2.pdf-1-Gene_Name
Genes (11): SPO11, MSH6, MSH4, MND1, DMC1, RAD51, RAD21, PSMC3IP, MSH5, REC8, MSH2
